Paper: PMC12263889
Gene lists read by software from the paper's tables and supplementary files (Rummagene). Names were converted to human gene symbols, whatever the organism studied; row order is not kept.

Column: 41597_2025_5433_MOESM7_ESM.xlsx-BENPORATH_EED_TARGETS-Significant_differentially_expressed_genes_in_BENPORATH_EED_TARGETS_between_MPNST_and_PNF_padj_0_05_log2FoldChange_0_27
Genes (250): ABCA8, ABCC8, ACYP2, ADCY8, ADGRG6, ADRB3, AHR, ALKAL1, ALX1, ALX3, APBB1IP, ARHGAP20, ATOH8, B4GALNT2, BARHL2, BARX1, BCL2, BCL2L10, BHLHE23, BNC1, C11orf87, CA10, CACNA1B, CACNA1G, CALCR, CBX8, CD70, CDH7, CDT1, CDX2, CEBPD, CEMIP, CHODL, COL12A1, COL2A1, COL4A6, COXFA4L2, CREG2, CRYBA2, CTNND2, CYP24A1, CYP26A1, CYP27B1, DCHS2, DHH, DLGAP5, DLK1, DLX4, DLX5, DMRT1, DMRT3, EEF1D, EGFL6, ELOVL2, EN2, EPHB1, ERICH5, ESX1, EVX1, EYA4, FAM163A, FAM43B, FBXL14, FEZ1, FEZF2, FFAR4, FGF20, FOXA2, FOXB1, FOXE1, FOXG1, FOXL2, FOXQ1, FRMD3, FZD1, GABRA4, GABRB2, GATA4, GATA6, GFRA1, GINS1, GJD2, GPR50, GPR88, GRIA2, GRIK3, GSC, H2AC11, H2AC17, H2BC12, H3C10, H3C2, H3C4, H3C8, HAND1, HAND2, HLX, HMX2, HOXA1, HOXA13, HOXA3, HOXA9, HOXB13, HOXC12, HOXC13, HOXD11, HOXD12, HOXD13, HTR1A, ICAM5, IER5L, IGSF21, INSRR, ISL2, ITPKA, KCNA1, KCNA3, KCNAB1, KCNJ6, KCNK12, KCNQ3, KCNQ5, LBX1, LGALS3, LHFPL3, LHX2, LHX5, LHX8, LOX, LPL, LRP2, LRRTM1, LTBP2, LTK, LYPD1, LYSMD2, MAB21L2, MKX, MMD2, MNX1, MSC, MSX1, MSX2, MT1M, MT1X, MYOD1, NAGS, NELL1, NKAIN2, NKX2-5, NKX3-2, NKX6-1, NR2E1, NR2F2, NRCAM, NRIP3, NTRK1, NXPH4, OGFRL1, OLIG1, OLIG3, OTX2, PAX1, PAX2, PAX6, PAX7, PCDH10, PDE10A, PDE4DIP, PDX1, PDZD2, PGR, PIGZ, PITX1, PITX2, PITX3, PKNOX2, PMP22, PNRC2, POU3F2, POU3F4, PRAC1, PRDM13, PROK2, PTH2, PTHLH, PTPRT, PTPRU, RSPO1, RSPO2, RSPO3, RTN4RL2, SCIN, SEMA6D, SFRP5, SHC4, SHH, SHISA2, SIX1, SIX2, SLC10A4, SLC26A4, SLC30A3, SLC32A1, SLC35D3, SLC9A3, SLCO4A1, SLCO5A1, SLITRK1, SOD3, SORCS1, SOX5, SPON1, SRD5A2, SSTR2, ST8SIA5, SV2B, TAP1, TBL3, TBR1, TBX20, TBX22, TFAP2B, TFAP2D, TGFB2, TIGD5, TLX1, TLX2, TM6SF1, TMEM65, TMOD2, TP73, TRPA1, TTPA, TTYH1, TWIST1, ULBP1, ULBP2, VAX1, VGF, VGLL2, VIPR2, WNT2, WT1, ZCCHC14, ZEB2, ZIC1, ZIC2, ZMYND15, ZNF503

Column: 41597_2025_5433_MOESM8_ESM.xlsx-BENPORATH_PRC2_TARGETS-Significant_differentially_expressed_genes_in_BENPORATH_PRC2_TARGETS_between_MPNST_and_PNF_padj_0_05_log2FoldChange_0_27
Genes (158): ABCC8, ADCY8, ADRB3, ALKAL1, ALX3, ARHGAP20, ATOH8, B4GALNT2, BARHL2, BARX1, BCL2, BHLHE23, BNC1, CA10, CACNA1B, CACNA1G, CBX8, CD70, CDH7, CDX2, CEMIP, CHODL, COL2A1, COL4A6, COXFA4L2, CRYBA2, CTNND2, CYP24A1, CYP26A1, CYP27B1, DCHS2, DHH, DLX4, DMRT1, DMRT3, EGFL6, EN2, EPHB1, ERICH5, ESX1, FAM163A, FAM43B, FEZ1, FEZF2, FFAR4, FGF20, FOXA2, FOXB1, FOXE1, FOXG1, FOXL2, FRMD3, GABRA4, GATA4, GATA6, GJD2, GPR88, GRIA2, GRIK3, GSC, HAND2, HLX, HMX2, HOXB13, HOXC12, HOXD12, HOXD13, HTR1A, ICAM5, IGSF21, INSRR, ISL2, ITPKA, KCNA1, KCNA3, KCNAB1, KCNK12, KCNQ3, LBX1, LGALS3, LHX2, LHX5, LHX8, LPL, LRP2, LRRTM1, LTBP2, LTK, LYSMD2, MAB21L2, MKX, MNX1, MSC, MSX1, MT1M, MYOD1, NAGS, NELL1, NKX3-2, NKX6-1, NR2F2, NTRK1, OTX2, PAX1, PAX2, PAX6, PAX7, PDE4DIP, PDX1, PDZD2, PGR, PIGZ, PITX1, PITX2, PITX3, PKNOX2, PMP22, POU3F4, PRAC1, PROK2, PTH2, PTHLH, PTPRT, PTPRU, RSPO1, RSPO2, RTN4RL2, SEMA6D, SFRP5, SHC4, SHH, SIX1, SIX2, SLC10A4, SLC26A4, SLC30A3, SLC32A1, SLC9A3, SLCO5A1, SLITRK1, SORCS1, SPON1, SRD5A2, SSTR2, SV2B, TBR1, TLX1, TLX2, TMOD2, TP73, TTYH1, VAX1, WNT2, WT1, ZEB2, ZIC1, ZMYND15, ZNF503

Column: 41597_2025_5433_MOESM9_ESM.xlsx-BENPORATH_SUZ12_TARGETS-Significant_differentially_expressed_genes_in_BENPORATH_SUZ12_TARGETS_between_MPNST_and_PNF_padj_0_05_log2FoldChange_0_27
Genes (238): ABCC8, ABHD6, ACAN, ADAM12, ADCY8, ADRB3, ALKAL1, ALX1, ALX3, APBB1IP, APCDD1L, ARHGAP20, ATOH8, B4GALNT2, BARHL2, BARX1, BCL2, BHLHE23, BNC1, C11orf87, CA10, CACNA1A, CACNA1B, CACNA1G, CBX8, CD70, CD99, CDH11, CDH7, CDK16, CDX2, CEBPD, CEMIP, CHODL, CHRNA3, CLEC4G, COL2A1, COL4A6, COXFA4L2, CRABP1, CRYBA2, CTNND2, CXCL1, CYP24A1, CYP26A1, CYP27B1, CYP2J2, DCHS2, DHH, DLX4, DMRT1, DMRT3, EDN3, EGFL6, ELF4, EMX1, EN2, EPHA4, EPHB1, ERICH5, ESX1, FAM163A, FAM43B, FEZ1, FEZF2, FFAR4, FGF20, FOXA2, FOXB1, FOXE1, FOXG1, FOXL2, FOXO4, FRMD3, GABRA4, GAS7, GATA4, GATA5, GATA6, GATM, GFRA1, GJD2, GNG12, GPR50, GPR83, GPR88, GRIA2, GRIK3, GRIN2B, GRIN2D, GSC, HAND2, HCN4, HLX, HMX2, HOXB13, HOXC12, HOXC13, HOXD11, HOXD12, HOXD13, HS3ST4, HTR1A, HTR6, ICAM4, ICAM5, IER5L, IGSF21, IMPDH1, INSRR, IRS4, ISL2, ITGA11, ITPKA, KCNA1, KCNA3, KCNAB1, KCNIP4, KCNJ6, KCNK12, KCNQ3, KCTD3, LBH, LBX1, LGALS3, LHX2, LHX5, LHX8, LOX, LPL, LRP2, LRRTM1, LTBP2, LTK, LYPD1, LYSMD2, MAB21L2, MAP6, MKX, MNX1, MSC, MSX1, MT1M, MT1X, MTM1, MYOD1, NAGS, NBL1, NBPF3, NELL1, NKX3-2, NKX6-1, NOTCH2, NR0B1, NR2F2, NRCAM, NTRK1, OLIG1, OTX2, PAX1, PAX2, PAX6, PAX7, PCDH11X, PDE4DIP, PDX1, PDZD2, PGR, PHLDB1, PIGZ, PITX1, PITX2, PITX3, PKNOX2, PMP22, POU3F4, PRAC1, PROK2, PTH2, PTHLH, PTPRT, PTPRU, RBP7, RHOB, RSPO1, RSPO2, RTN4RL2, SCARF2, SCP2, SEMA4F, SEMA6D, SFRP5, SHC4, SHH, SHISA2, SIX1, SIX2, SLC10A4, SLC26A4, SLC30A10, SLC30A3, SLC32A1, SLC5A5, SLC9A3, SLCO4A1, SLCO5A1, SLITRK1, SLITRK2, SLITRK5, SORCS1, SPON1, SRD5A2, SSTR2, ST3GAL6, SV2B, SYT6, TBR1, TBX22, TCEAL3, TLL2, TLX1, TLX2, TMEM255A, TMOD2, TNFRSF9, TP73, TRPA1, TTYH1, TUBA8, VAX1, VIPR2, WNT2, WNT3, WT1, ZEB2, ZIC1, ZMYND15, ZNF503

Column: 41597_2025_5433_MOESM13_ESM.pdf-3-LYSMD2
Genes (206): ACYP2, ADCY8, ADGRG6, ADRB3, AHR, ALKAL1, ALX1, ALX3, APBB1IP, ATOH8, B4GALNT2, BARHL2, BARX1, BCL2, BCL2L10, BHLHE23, BNC1, C11orf87, CA10, CACNA1B, CACNA1G, CALCR, CBX8, CD70, CDT1, CDX2, CEMIP, CHODL, COL12A1, COL2A1, COL4A6, COXFA4L2, CREG2, CRYBA2, CYP24A1, CYP26A1, CYP27B1, DCHS2, DHH, DLGAP5, DLK1, DLX4, DLX5, DMRT1, DMRT3, EEF1D, EGFL6, EN2, EPHB1, ERICH5, ESX1, EVX1, EYA4, FAM163A, FAM43B, FEZF2, FFAR4, FGF20, FOXA2, FOXB1, FOXE1, FOXG1, FOXL2, FOXQ1, FZD1, GABRA4, GABRB2, GATA4, GATA6, GINS1, GJD2, GPR50, GPR88, GRIK3, GSC, H2AC11, H2AC17, H2BC12, H3C10, H3C2, H3C4, H3C8, HAND1, HAND2, HLX, HMX2, HOXA1, HOXA13, HOXA3, HOXA9, HOXB13, HOXC12, HOXC13, HOXD11, HOXD12, HOXD13, HTR1A, ICAM5, IER5L, INSRR, ISL2, ITPKA, KCNA1, KCNA3, KCNAB1, KCNJ6, KCNQ3, KCNQ5, LBX1, LHFPL3, LHX2, LHX5, LHX8, LOX, LPL, LTBP2, LTK, LYPD1, MAB21L2, MKX, MNX1, MSC, MSX1, MSX2, MT1M, MT1X, MYOD1, NAGS, NELL1, NR2E1, NRIP3, NTRK1, NXPH4, OGFRL1, OLIG3, OTX2, PAX1, PAX2, PAX6, PAX7, PDE10A, PDE4DIP, PDX1, PDZD2, PITX1, PITX2, PITX3, POU3F4, PRAC1, PRDM13, PROK2, PTH2, PTHLH, PTPRT, PTPRU, RSPO1, RSPO2, RTN4RL2, SCIN, SEMA6D, SHISA2, SIX1, SIX2, SLC10A4, SLC26A4, SLC30A3, SLC32A1, SLC35D3, SLCO4A1, SLCO5A1, SORCS1, SPON1, SRD5A2, SSTR2, ST8SIA5, TAP1, TBL3, TBR1, TBX20, TBX22, TFAP2D, TGFB2, TIGD5, TLX1, TLX2, TM6SF1, TMEM65, TMOD2, TP73, TRPA1, TTPA, TWIST1, ULBP1, ULBP2, VAX1, VGF, VGLL2, VIPR2, WNT2, WT1, ZCCHC14, ZEB2, ZIC1, ZIC2, ZMYND15, ZNF503
